Paper: PMC5354675
Gene lists read by software from the paper's tables and supplementary files (Rummagene). Names were converted to human gene symbols, whatever the organism studied; row order is not kept.

Column: oncotarget-08-10498-s004.xlsx-Sheet1-Unnamed_0
Caption: TP53 are mutated at significantly higher frequencies in cell lines (p<0.05 by binomial test; **Supplementary Table 4**)
Genes (24): ACD, ARID2, BRAF, CCDC28A, CDKN2A, COL9A2, CTNNB1, DDX3X, GNAI2, IDH1, ITGA4, MAP2K1, MSR1, NF1, NRAS, PPIAL4G, PPP6C, PTEN, RAC1, RB1, TP53, WDR12, WHR1, ZFX

Column: oncotarget-08-10498-s002.xlsx-Sheet1-Unnamed_1
Caption: we focused on the top 5% differentially expressed genes in cell culture (Figure 2a, **Supplementary Table 1**)
Genes (841): A2M, AARSD1, ABCG1, ABHD17A, ABI3, ACE, ACOT1, ACP5, ACRBP, ADA2, ADAM28, ADAMTSL2, ADAP2, ADORA2A, ADORA3, AEBP1, AGAP4, AGAP6, AIDA, AIF1, AK2, AKAP17A, ALG13, ALKBH7, ALOX5, ALOX5AP, ANK2, ANKRD22, ANKRD36, AOAH, AOC3, AP3S1, APOBR, APOC1, APOE, APOL3, APOL4, AQP9, ARHGAP25, ARHGAP30, ARHGAP4, ARHGAP45, ARHGAP9, ARHGEF15, ARL11, ARL17A, ARSA, ASCL2, ASMTL, ATP5IF1, ATP5MC2, ATP5MK, ATP8B4, B3GALT4, BAK1, BANF1, BATF2, BBLN, BCAS4, BCL6B, BIN2, BLNK, BLOC1S1, BMPR1A, BOLA2, BSCL2, BSG, BTF3L4, BTK, BZW1, C16orf54, C1QA, C1QB, C1QC, C1orf162, C1orf54, C2, C20orf202, C22orf39, C3AR1, C5AR1, CABIN1, CALCRL, CAMTA1, CASTOR2, CCDC144A, CCDC88B, CCL18, CCL3L1, CCL4, CCL4L2, CCL5, CCL8, CCM2L, CCR1, CCR2, CCR5, CCR8, CCRL2, CCZ1B, CD14, CD163, CD180, CD2, CD200R1, CD209, CD244, CD247, CD28, CD300A, CD300LB, CD300LF, CD38, CD3D, CD3E, CD3G, CD4, CD5, CD53, CD6, CD7, CD72, CD80, CD81, CD84, CD86, CDC14C, CDC42, CDH23, CDH5, CDK11B, CEACAM4, CEBPA, CEP170, CFAP210, CFLAR, CIMAP1B, CIRBP, CIROZ, CISD2, CLDN5, CLEC10A, CLEC12A, CLEC2D, CLEC4A, CLEC4E, CLEC5A, CLEC7A, CLYBL, COLQ, COPS9, CORO1A, COX4I2, COX6A1, COX6C, COXFA4, CRTAM, CRYBB1, CSAG3, CSF1R, CSF2RB, CSF3R, CSNK2A3, CST3, CTAGE4, CTAGE6, CTAGE9, CTDSP1, CTSS, CXCL16, CXCL9, CXCR3, CXCR4, CXCR6, CYBB, CYBC1, CYRIA, CYSLTR1, CYTH4, CYTIP, CYYR1, DCANP1, DCUN1D5, DEF8, DENND10, DENND1C, DEPP1, DGCR6, DGCR6L, DGKZ, DHRS12, DHRS4L2, DHRSX, DIPK2B, DMRT3, DNAH14, DNAJC5B, DOCK2, DOK2, DOK3, DPEP2, DPM3, DTX2, DYNC1I2, DYRK1B, DYRK4, EBI3, ECE2, EEF1A1, EEF1B2, EEF1D, EEF1G, EIF3C, EIF3CL, EIF4EBP3, EIF5AL1, ELOB, ELOC, ENPEP, ENSA, ENY2, EOLA1, EOLA2, ESAM, ETV7, EVI2B, EXD3, EXOC3L2, F13A1, F8, F8A1, FAAP20, FAM110D, FAM156A, FAM86B1, FAM86B2, FASLG, FATE1, FBP1, FCAR, FCGR1A, FCGR2A, FCGR2B, FCGR3A, FCGRT, FCN1, FCN3, FFAR4, FGD2, FGD3, FGR, FMO2, FOLR2, FOS, FOXD4L1, FOXD4L6, FOXO3, FOXO3B, FOXS1, FPR1, FPR3, FTH1, FUT7, GARIN2, GBP5, GFOD2, GGT5, GGTA1, GGTLC2, GIMAP1, GIMAP4, GIMAP5, GIMAP6, GIMAP7, GIMAP8, GJA4, GK3, GLUL, GMFG, GNAS, GNG10, GNGT2, GNL1, GOLGA6L10, GOLGA6L9, GPHRA, GPHRB, GPR132, GPR183, GPR34, GPR4, GPR82, GPR84, GPSM3, GPX1, GSTM2, GSTT2, GTF2H2, GTF2H2C, GTF2IRD2, GTF2IRD2B, GUCY1A1, GZMA, H2AC18, H2BC12, H2BC18, H3-3A, H3-5, H3C14, H4C11, H4C14, HAAO, HAVCR2, HCK, HCLS1, HCST, HFE, HGH1, HID1, HK3, HLA-A, HLA-B, HLA-DPB1, HLA-F, HMGB1, HNMT, HNRNPA1, HNRNPA1L2, HNRNPC, HPGDS, HS6ST1, HSFX2, HSPA1A, HSPA6, HVCN1, HYDIN, ICAM2, IFI27, IFI30, IFITM1, IGFLR1, IGSF6, IKZF1, IL10RA, IL12RB1, IL18, IL18BP, IL2RA, IL2RB, IL2RG, IL32, IL3RA, INPP5D, INSL3, IP6K2, IPCEF1, IRF1, IRF7, IRF8, ITGAE, ITGAL, ITGAM, ITGAX, ITGB2, ITGB7, JAK3, JAML, JMJD7-PLA2G4B, KALRN, KCNE3, KCNK17, KCNMB1, KIAA1143, KIAA2013, KIF19, KIF9, KIR2DL4, KLHDC8B, KLRB1, KLRD1, KMT5A, KRT222, KRTCAP2, LAIR1, LAPTM5, LCK, LGALS9, LGALS9C, LILRA1, LILRA2, LILRA5, LILRA6, LILRB1, LILRB2, LILRB3, LILRB4, LILRB5, LMO2, LPAR5, LRPAP1, LRRC25, LRRC27, LRRC32, LRRC37A, LRRC37A2, LRRN4CL, LSM12, LSP1, LST1, LY86, LYZ, MAGEA2, MAGEA6, MAP1LC3B2, MAP4K1, MBD2, MEMO1, MFNG, MFSD2B, MGST3, MMP23B, MMRN2, MNDA, MORF4L1, MPEG1, MPPED2, MR1, MRC1, MRPL43, MRPL55, MS4A14, MS4A4A, MS4A6A, MS4A7, MSR1, MTRF1L, MVB12B, MXRA7, MYCT1, MYO15A, MYO15B, MYO1F, MYO1G, MYO7A, MZT2A, MZT2B, N4BP2L1, NAA38, NACA, NACA2, NAIP, NBPF10, NBPF14, NBPF9, NCF1, NCF2, NCF4, NCKAP1L, NDUFA10, NDUFA11, NDUFA3, NDUFB4, NDUFC1, NENF, NFAM1, NLRC4, NLRC5, NOD2, NOMO1, NOMO2, NOMO3, NOTCH4, NPIPB3, NPL, NRARP, NUDT4, NUS1, NUTM2A, NUTM2D, NUTM2F, OIT3, OR2A1, OR2A4, OR2A7, OR4F29, OR51E1, OSM, P2RX1, P2RY13, P2RY14, P2RY8, PABPC3, PARP9, PARVG, PCED1B, PDCD1, PDE4DIP, PDE6B, PDLIM2, PECAM1, PER1, PGAM1, PGAM4, PHKG2, PHYHD1, PIK3R5, PILRA, PLA2G4C, PLAAT4, PLCB2, PLCXD1, PLD3, PLEK, PLEKHB1, PLGLB2, PLVAP, PML, PNKD, PNMA6A, PNMA8B, PNRC2, POLR1D, POLR2J3, POM121, POM121C, POTEE, POTEM, PPIA, PPIAL4C, PPIAL4D, PPIAL4G, PPIE, PPP1R14B, PPP1R2B, PPP2R3B, PRAM1, PRKD2, PRMT2, PRR13, PSD, PSENEN, PSMA5, PSMB10, PSMB2, PSMB8, PSMC1, PSTPIP1, PTAFR, PTGDR, PTK2B, PTMA, PTP4A3, PTPN6, PTPN7, PTPRC, PTPRCAP, RAB37, RAB40AL, RAB42, RAB43, RAB6C, RABGAP1L, RABL2A, RABL2B, RALGAPA1, RALGDS, RALY, RAMAC, RAP1B, RARRES1, RARRES2, RASAL3, RASGEF1B, RASGRP4, RASL12, RASSF5, RBFA, RBM3, RBM4, RBM8A, RBX1, RCC1L, RCSD1, RECQL5, RESF1, RGPD1, RGPD3, RGPD4, RGPD5, RGPD6, RGS18, RGS20, RHEB, RIMBP3, RIMBP3C, RIPK3, RNASE1, RNASE2, RNASE6, RNASET2, RNF208, RNF5, RNPEPL1, RPL10, RPL10A, RPL12, RPL13, RPL13A, RPL14, RPL15, RPL17, RPL18A, RPL19, RPL23A, RPL26, RPL26L1, RPL27A, RPL28, RPL29, RPL31, RPL32, RPL36, RPL39, RPL4, RPL41, RPL6, RPL7, RPL7A, RPL9, RPLP0, RPLP1, RPS10, RPS12, RPS15, RPS17, RPS18, RPS2, RPS20, RPS24, RPS26, RPS27, RPS27A, RPS28, RPS29, RPS3A, RPS7, RPS8, RPS9, RPSA, RPSA2, RRP7A, RUMY1, RUMY2, RUMY4, RWDD4, S100A13, S1PR4, SAMSN1, SASH3, SCAND1, SCARF1, SCIMP, SCN4A, SCNM1, SDHC, SDS, SELENOP, SELP, SELPLG, SEMA4A, SEMA4D, SEMA5B, SERF1A, SERF2, SERPINF1, SERPING1, SH2D1A, SH2D3C, SHF, SIDT1, SIGLEC1, SIGLEC10, SIGLEC11, SIGLEC14, SIGLEC5, SIGLEC7, SIGLEC9, SIRPB1, SIRPB2, SIRPG, SIRT3, SIT1, SKAP1, SLA, SLAMF6, SLAMF8, SLC11A1, SLC15A3, SLC25A52, SLC25A6, SLC2A5, SLC39A4, SLC40A1, SLC7A7, SLCO2A1, SLX1B, SMN1, SMN2, SNX20, SOWAHD, SOX18, SP100, SPCS2, SPDYE6, SPDYE8, SPI1, SPOCK2, SPRY3, SPTAN1, SRL, SRP19, SRP9, SRSF10, SSR4, ST13, STAB1, STAC3, STAT4, SULT1A3, SYNE2, SYNGR1, TAF1L, TAGAP, TAL1, TAP1, TARP, TASL, TBC1D3, TBC1D3B, TBC1D3C, TBC1D3H, TBX21, TCEA1, TCEAL5, TCEAL6, TDG, TFEB, TGIF1, THEMIS2, THOC3, TIE1, TIFAB, TIGIT, TIMM8B, TIPE2, TLR1, TLR2, TLR5, TLR8, TMA7, TMEM150B, TMEM176A, TMEM176B, TMEM183A, TMEM185A, TMEM205, TMEM230, TMEM236, TMEM37, TMEM53, TMEM88, TNFRSF18, TNFRSF1B, TNFSF10, TNFSF12, TNFSF13, TNFSF8, TP53TG3B, TPI1, TPM3, TREM2, TSC22D1, TSC22D3, TSPOAP1, TUBB8, TWF1, TYMP, TYROBP, TYW1B, UBASH3A, UBC, UBD, UBE2L6, UBQLN4, UBR4, UPF3A, UQCC3, UQCRFS1, UQCRHL, USHBP1, USP6, VAMP7, VAV1, VCAM1, VCF2, VDAC2, VEGFB, VENTX, VOPP1, VSIG4, VWF, WAS, WASF2, WASHC2A, WASHC2C, WDFY4, WDR13, WDR33, WTAP, XCL1, XCL2, YBX1, YIF1B, YPEL3, YY1AP1, ZBED1, ZBP1, ZFP36, ZFTRAF1, ZMYND15, ZNF26, ZNF322, ZNF524, ZNF540, ZNF683, ZNF84, ZNF90, ZNG1A, ZNG1B, ZNG1F, ZP3
